Paper: PMC5581088
Source: Rummagene, which extracts columns of genes from supplementary tables. Genes are given as human symbols even where the study used another organism, and not in the table's order.

Column: oncotarget-08-52995.nxml--Symbol
Caption: analysis from the full list of differentially methylated metabolic genes given by IPA (Table **4**)  List of the 48 differentially methylated promoter genes identified by Ingenuity pathway analysis (IPA) to be involved in metabolic processesABCA1ABCB4ACTBADAM12ADIPOQAPCSAPOA4APOBEC1ASIC5BCL2L11CD300CCDH17CLEC4MCOL1A1CRPCX3CR1DKK3ETS2FAIM3FERMT1FGF1GABRA5HBG2IGFBP1KLC1let-7LPPR4LTC4SMAT1AMGMTmir-10mir-133mir-26MT2ANEBLNKX2-5NR1I2PRLRRNLSS100A10S100A9SLC1A2STAB2TNFSF4TYROBPADAM28STAT5AMIR1207
Genes (43): ABCA1, ABCB4, ACTB, ADAM12, ADAM28, ADIPOQ, APCS, APOA4, APOBEC1, ASIC5, BCL2L11, CD300C, CDH17, CLEC4M, COL1A1, CRP, CX3CR1, DKK3, ETS2, FCMR, FERMT1, FGF1, GABRA5, HBG2, IGFBP1, KLC1, LTC4S, MAT1A, MGMT, MT2A, NEBL, NKX2-5, NR1I2, PLPPR4, PRLR, RNLS, S100A10, S100A9, SLC1A2, STAB2, STAT5A, TNFSF4, TYROBP
